Paper: PMC11875174 (part 2 of 2)
Gene lists read by software from the paper's tables and supplementary files (Rummagene). Names were converted to human gene symbols, whatever the organism studied; row order is not kept.

Column: mmc2.xlsx-Table_S3-Unnamed_2
Genes (655): CKB TFG EIF1 NPM3 EIF3H AHSG FASN GDI2 HNRNPF EIF5B NSUN2 SSRP1 P4HB EEF1E1 PICALM PDIA6 CAPG RPL22 VCL SEC22B NDUFS7 MYL12B GART FSCN1 SRP9 RPL6 HMGB1 RPS20 PRKDC HNRNPA2B1 API5 RPL4 ACTB PRDX5 S100A4 ALDH18A1 ATP1A1 GANAB UBA1 PSME1 TFRC CLPP PHGDH PPP2R1A TLN1 RPS19 PFAS MYL6 MSN BAG2 NARS2 KRT8 CAPZA1 UFL1 DHX9 SUB1 CD59 ASS1 SRSF2 HSPA4 RPL3 EEF1A1 ARF4 SERPINF1 ACAA2 EIF6 FEN1 RTCB CCT7 EEF2 RCN1 KHDRBS1 XRCC5 TKT MYOF GNG12 HNRNPA1 DDX3X CCT3 PEBP1 PRDX6 B2M RAB11A LDHB AHCY RPL27A ACLY IPO7 ERH SDHA PPIB SET APOA1 SLC7A5 PHB2 RPL38 TECR UQCRB MDH1 SLC25A5 EIF5 PTGR1 PARK7 MTAP AK2 RPL18A PGD RTN4 ECH1 CCT4 SNRPD1 LMNB1 VDAC1 VPS35 SURF4 PFKP PSAT1 MACROH2A1 CFL1 TMSB10 NUDT5 PSMB7 ARHGDIA SLC3A2 RBBP4 DSTN EEF1D ANP32E MATR3 FOLR1 RPS27 PSMB4 ANXA2 PLP2 SERPINB1 TAGLN2 HSPD1 UQCRC2 DDX39B RAN H2BC11 RPL36 SLC25A11 RPL17 ATIC FH SERPINB6 PSMA1 VTN PDHB UBE2I ACTA1 LARS1 SRSF1 H1-5 AARS1 CBX3 PSMA7 RPL28 EIF5A SERBP1 RUVBL2 A2M DDX17 PDIA3 PTBP1 EFTUD2 ACTN1 PSMB2 RPL7A HNRNPDL FUS SNRPB EIF3B RPL15 CYC1 DLD COLGALT1 PODXL RPS15A TOMM34 ATP2A2 RPL23A POLGARF H3C12 PFDN6 RPS4X SMS RPS14 S100A11 SNRPD2 GNAI2 ANXA6 RPL14 ANP32A RAB1B S100A6 RPS7 LRPPRC PNP PAICS IPO5 CTSD AP2B1 TRA2B STIP1 PDCD6 ACTR2 PARP1 TIA1 H2AC8 DBI XRCC6 KRT19 EIF2S1 RPS3A TMED10 PSMC1 NONO EIF4G1 RPL13A SNRPD3 HPRT1 TCP1 GPI ATP5ME DDX39A MTHFD1 ITIH4 GAPDH CDC37 MAT2A FXR1 TXNDC12 MGST1 HNRNPU YWHAZ CALM1 KRT17 ECHS1 RPLP0 RAB14 HSD17B10 SERPINH1 NARS1 LUM CPS1 PPA1 RPL11 IMMT RPS17 CNPY2 CCT8 RPS25 S100A13 PGK1 DUT TFAM CYB5B NDUFS3 HSPE1 UBE2V1 SPTAN1 HNRNPR CPNE1 S100A10 H2AZ1 HYOU1 ACTBL2 HSPH1 KRT18 ILF2 TRIM28 TPM3 RPL27 RPL29 ATP5F1A RPN1 RPS10 TMSB4X TUFM RPS23 RPL24 RARS1 HINT1 NASP EPRS1 THBS4 ACOT7 PSMB3 WARS1 RPL21 PSAP GSTO1 POSTN SUMO3 SF3A1 BLVRB RPL19 TRAP1 DHX15 RAB10 HNRNPL SRSF7 EEF1G RPL30 STRAP RPL13 PSME3 G6PD CISD1 SFPQ H4C16 SNU13 SAR1A CLTC NAP1L1 PRPS2 ATP5PO TXNDC5 IMPDH2 PRMT5 RPS26 ILF3 UBE2N RPS5 TIMM44 CELF1 NDUFS1 IDH3A TPD52L2 HSPA1A ACTN4 RPL8 RPL12 TXN ANXA1 RPS12 CPT2 C3 GARS1 PSMA6 CAT YBX1 RPL31 KRT7 BANF1 RPSA ELAVL1 SLC16A1 NEDD8 RPS27A FBL EEF1B2 PCNA HNRNPA0 ATL3 BOLA2B SLIRP RCC2 MAP2K1 RPL7 HDGF PRPF8 NME1 RPLP2 TPT1 SF3B6 G3BP1 CALU RPS24 UQCRC1 ASPH CAPRIN1 PTRHD1 KARS1 HNRNPK VDAC2 LAMTOR5 RAB7A HNRNPAB RACK1 BSG ARPC4 XPO1 KPNB1 EIF3M UBTF RP1 EIF3J ERP29 AKR1C3 ACADVL EIF2S2 HSPA9 NPM1 AHNAK PSMC3 PLIN3 TMED4 MDH2 ITIH3 CALR GSN RDX PSME2 CCT6A RPS2 BZW1 NDUFAB1 LGALS3 PLS3 RPS6 USP5 PA2G4 RSL1D1 RPL23 FLNA CD55 MTCH2 ALB RPS16 CAND1 SLC1A5 RTRAF PRMT1 TUBA1C PRDX2 VPS26A YARS1 ETFA PHB1 YWHAG ETFB TIMM13 PCBP1 H2AC21 ASNS HSPA5 SLC25A3 PABPC1 RPS13 RPN2 HBA2 TUBB HADHA SERPINB5 TPI1 TMED7 PCBP2 GLUD1 CNBP H1-10 F2 HSPB1 RPS3 SNRNP200 RPS15 COX7A2 ALDOA SORD RPL10 PSMB5 DDX21 IDH1 PSMA5 RPS21 SRSF3 RPL26 DYNC1H1 YWHAE VCP PDCD6IP RPL32 RHOC ATP5F1B RUVBL1 BTF3 TPM4 RBM14 MYO1E CDC42 SSB HNRNPH1 HNRNPC FUBP1 BASP1 COXFA4 RPL35 PTGES3 ADH5 VIM PRDX3 DDT HSP90AA1 HNRNPA3 RPS28 TXNRD1 CCT2 SSR4 HNRNPD VDAC3 ALYREF PPP1CC RBMX PPIA FLNB ANXA5 AP2A2 ATP5PD RANBP1 NAP1L4 H3C13 H3-3B PSMD2 PSMA4 LTA4H PKM CAD VAPA YWHAB CCT5 TARS1 SYNCRIP PSMC6 H3-7 HACD3 SNRPE ATP5F1C TMPO YWHAH DDX5 SPTBN1 YWHAQ LMNA TOP1 PDHA1 BUB3 EIF4A3 CSE1L RPS18 H1-2 SFN COX5A HLA-C NACA ATP5F1D ARF3 RPS8 LGALS1 HBD RPLP1 CLIC1 NME2 CD44 ATP1B3 MCM6 C1QBP SSBP1 PGAM1 ITIH2 SLC25A6 IQGAP1 KYNU MT-CO2 NUCLEOLIN CS THBS1 ANXA3 MCM2 TNPO1 GNB2 SUPT16H SRSF6 SOD2 ACAT1 RPL5 ERLIN1 RPL36A TSN RPS11 ATP5MG MYH9 SOD1 BRIX1 HSPA8 APEX1 AKR7A2 GLO1 HNRNPM UBE2M PGLS ACSL4 ECI1 LAMP2 HSP90AB1 EIF2S3 PRKCSH POTEI SRP14 HNRNPH3 RPL35A PLEC ATP5PB PRPF19 EZR EBP MARS1 RPS9 GOT2 RBM39 EIF3A CSTB AHSA1 HSP90B1 AKR1B1 CTTN TUBA4A KPNA4 RPL10A NUDC PFN1 SHMT2 CANX LDHA TALDO1 GET3 DNAJA1 FKBP3 EIF4A1 SLC25A24 MIF HAT1 ENO1 ATP5MF SLC38A2 MAPRE1 U2AF2 PRDX1 SLC27A2 FKBP4 TUBB4B RPL18 LRRC59 FDPS ANP32B PSMA2 H2BC12 RPL37A CBR1 HP1BP3 HDLBP FAU IARS1 PSMB6

Column: mmc2.xlsx-Table_S3-Unnamed_12
Genes (637): AKR1C3 BUB3 YBX1 EPRS1 TPD52L2 LRPPRC MT-CO2 ASPH ANXA6 PLEC CCT6A SLC25A5 RPL6 RPS7 NEDD8 NONO FH PSMB5 FEN1 PSMB3 AHSA1 EEF1B2 BRIX1 TMSB10 SET RPS27 PSMB4 RANBP1 ATP5F1B HNRNPA1 EEF1G PCBP2 GOT2 HSPA4 HSPH1 FARSB BTF3 RPS27A RPL7A WARS1 AHCY SF3B6 ATP2A2 H2BC12 RPL35 SRSF3 DHX15 SLC38A2 RPL13 S100A4 VTN GET3 RPL18A PSMA1 SERBP1 EEF1A1 GSTM3 HLA-C SPTAN1 CAT ILF2 IPO5 PSMD11 PFN1 APEX1 C1QBP ABCF2 H2BC11 NPM1 MAT2A APOA1 GLO1 PAICS UBE2N ATP5F1D SEC22B NOP56 ENO1 CKB SERPINB5 RHOC PRMT1 HNRNPH3 CCT5 PLIN3 H1-10 P4HB RPS15 TECR EBP TRAP1 HP1BP3 HDGF PFKP RPS20 PSMA2 RPL32 ERH ITIH1 TPM3 PSME1 MAN2C1 ABCA13 MARS1 PSMD7 TPI1 ACTB IMPDH2 EZR AKR1B1 LAMP2 PICALM UBE2M ANP32E NUDC RPL23A TRA2B RPS16 PSAP ARF3 TIMM13 BTF3L4 RPL31 FAU H1-5 VPS35 CACTIN TFG GANAB RPL15 SLC25A6 HBA2 CFL1 HNRNPAB EEF2 SRSF6 SCP2 ACLY DSG2 RPL4 BASP1 EIF1 EEF1E1 PRDX6 S100A10 RPL21 HSPE1 HNRNPC RPL14 DDT RPL19 SAR1A SMS S100A11 TNPO1 SHMT2 SURF4 H2AC21 A2M B2M HNRNPF ITIH4 SNU13 RPL5 TUFM HNRNPR RPL26 EEF1D NARS1 HAT1 PDHA1 MTAP TARS1 DDX39B RPS14 RPS4X SLC1A5 CPT2 PSMB6 H2AZ1 NUCLEOLIN RCN1 NOP58 KRT19 NAP1L1 HSP90B1 HSPA1A RPS5 PGK1 CD59 AHSG CLIC1 UBTF YWHAZ ETFB GNAI2 IDH3A VDAC3 S100A6 RPS13 GNB1 AP2B1 CCDC47 PSMA7 MAPRE1 RPL24 TPT1 SLC25A11 NSUN2 IQGAP1 PEBP1 AP2A2 RPL35A RPLP1 H3C12 EIF4A3 TFRC RBM39 SLC27A2 PSMB7 ATP1B3 ACADVL KPNA5 TMED10 NT5DC1 XPO1 HSPB1 DDX3X CBR1 COLGALT1 PTGR1 NME2 EIF3M RDX CAPRIN1 NASP HBD IPO7 PRDX5 UQCRB RPS3 FKBP1A PDIA6 CDC37 CAND1 SSB ANXA5 SOD2 ITIH2 MATR3 MSN YARS1 RPL7 PSMA6 ECI1 LGALS3 FKBP3 HNRNPA3 TUBA4A UBE2I BSG YWHAB SLC25A3 TALDO1 RPL28 RBM14 RTCB MDH2 DUT RAN CNPY2 FLNB ELAVL1 DLD PDIA3 NDUFAB1 HACD3 MACROH2A1 COXFA4 PKM RPS15A YWHAQ IMMT ETFA EIF4A1 TRIM25 SORD GARS1 RPS6 SYNCRIP RPL18 EIF2S1 TMED7 PHB1 SPTBN1 DYNC1H1 COX5A RPL36 HNRNPK PSMA5 ALDH18A1 RPL10A RPL38 HSPA5 RPL8 RTN4 PRDX1 EIF3F RACK1 HLA-B PABPC1 FOLR1 RPL29 SRSF2 HSPA8 CBX3 STIP1 FSCN1 SLC25A24 PRMT5 RAB10 KRT7 ATP5PB SERPINF1 PLP2 RPL27A RAB11A HYOU1 C3 PSMD2 CD44 PSMC3 CPSF7 CAPZA1 CPS1 PHGDH TOMM34 HINT1 PDCD6 KHDRBS1 SSRP1 ANP32B G3BP1 HSP90AB1 PNP RPS10 ALYREF F2 NAP1L4 RPS21 HDLBP ARF4 HADHA LTA4H ASS1 H4C16 RPS25 PCBP1 ACOT7 SLIRP MYH9 SNRPB PCNA ATP5F1A LDHA PSMC1 RPS24 DSTN HSPA9 GAPDH DBI ANXA3 PPP1CC MCM6 ACAA2 LUM ACTN4 CACYBP KPNA4 FBL SSBP1 RBBP4 ATIC KYNU MYL12B RPLP0 PGAM1 RSL1D1 LMNA VIM RPLP2 ACTN1 SNRPD2 SUMO3 PLS3 PTBP1 RUVBL2 BLVRB CSTB VDAC2 TXNDC12 HMGB1 RAB35 MDH1 ATP5PO ADH5 RPSA TIA1 RPL13A UQCRC1 EIF3J SLC16A1 PSMC5 PDHB RPS26 YWHAE GART G6PD PSME2 BOLA2B NDUFS3 BANF1 NACA CCT2 RBMX MGST1 RCC2 HNRNPDL PHB2 CELF1 SF3B3 RCC1 UFL1 SERPINB6 PSME3 FUBP1 HNRNPA0 ELAVL4 CYB5B SRP9 PFAS TKT HSPD1 TLN1 CALM1 ATP5MG CD55 SFN CAPG TUBA1C RPS12 PTGES3 RPL30 PSAT1 HSP90AA1 POSTN AARS1 FUS ERP29 RPL22 VCL NDUFS1 ECHS1 PRDX2 EIF5A CS ALDOA SRP14 CSE1L S100A13 RPL3 HSD17B10 HNRNPU KPNB1 SLC7A5 ANXA2 DDX21 TPM4 PPA1 SERPINF2 ATP5ME CISD1 SLC3A2 EIF3I TXNRD1 EIF2S2 HNRNPA2B1 SDHA RPL36A ATL3 SOD1 AK2 NBN RPL23 RARS1 SERPINH1 CRIP1 GSTO1 MYL6 MIF SNRPD1 TMPO RPL37A SNRPF SUPT16H RPL27 EFTUD2 RPS19 CEP290 RPL11 HNRNPH1 KRT18 ATP5PD PSMA4 CLTC VDAC1 RAB7A LGALS1 RPS28 TCP1 TRIM4 H1-2 ATP5MF RPL10 FLNA PRKDC UQCRC2 GDI2 THOP1 MCM4 HNRNPD CALR PRKCSH RPS11 CCT7 KRT8 PGLS DDX17 RPS18 CDC42 RPS17 BZW1 TUBB ACTBL2 GSN ARHGDIA TAGLN2 YWHAH XRCC6 RPS23 HNRNPL ANXA1 ACTA1 ILF3 PA2G4 RPL12 TUBB4B LDHB TRIM28 YWHAG ITIH3 DDX39A PARK7 SUB1 PDIA4 HADHB TPD52 PODXL LARS1 IDH1 KRT17 PPIA UCHL3 SNRPD3 RPS8 MTHFD1 ATP5F1C ANP32A EIF6 EIF5 PPIB SRSF1 COX7A2 RPS2 CCT4 CCT8 RPN1 GPI PPP2R1A PSMC6 SNRPE SRSF7 UBA1 FKBP4 TXN RUVBL1 KARS1 XRCC5 TXNDC5 AHNAK MCM2 EIF3B ASNS H3C13 SFPQ EIF2S3 LAMTOR5 FASN CCT3 TMSB4X BAG2 ACAT1 RPN2 API5 RPS3A SSR4 DHX9 MTCH2 USP5 TAF15 PRDX3 H3-3B ECH1 CNBP PRPS2 CALU HNRNPM CANX NME1 RAB1A VCP PGD EIF4G1 RTRAF RPS9 PARP1 RPL17

Column: mmc2.xlsx-Table_S4-Unnamed_2
Genes (955): NNT LASP1 PTMS RACK1 PSMC1 RPS19 RPL8 NASP MT-CO1 EIF3F NOMO3 NUDCD2 PSME1 IPO7 PEBP1 DUT EIF3J EEF1B2 SNRPE DYNC1LI1 ITIH3 HSP90AA1 RPL38 PSMA7 CPNE1 EEF1G HMGB2 IFITM1 RPN1 RPL11 RCC2 PPIA DYNC1H1 GART RPL18A AKR1A1 MCAM AHNAK PSMA2 RPL10 SLC16A1 RPL37A TPI1 MTHFD1 MDH2 TPM4 ALDOC TLN1 HSPA8 PSME2 TXNRD1 CCT7 DDX21 SOD1 RUVBL1 DDB1 ILF3 TMOD2 SSRP1 PFN1 COPB1 RPS11 SEPTIN9 PSMD12 APMAP IPO5 SNRPA1 XPO1 DLD PSMD11 PSMB6 NME1 GSTM3 SET SFPQ PPIB EIF5 TUBB8 CNPY2 DAZAP1 RPL27A ENO1 CCAR2 DDX1 SARS1 CPSF7 PRKDC MT-ATP6 CS NNMT TUFM RTN3 SF3B1 S100A10 MTA2 CMBL PHGDH HPRT1 SORD MYH9 NDUFAB1 RPL5 DDT LRPPRC UBE2D3 MT-CO2 UBE2N PSMB4 IDH1 AK2 RPS14 EIF4G1 ACTN1 GOT2 RAB5C RPL34 NACA COTL1 SRSF1 SLC1A5 RPL35A PRMT1 DNAJA3 GDA RPLP0 PPP1CA RPL27 TPD52 RTCB PRDX6 PDXK PGAM1 KRT17 VIM NSF EIF3E LMAN1 EIF2S2 PTGR1 PFKM KPNA5 EBP RPS28 NDUFS3 AHSG LMNA CAP1 ACADVL FH B2M EBNA1BP2 TOP2A LDHB HINT1 GSPT1 PRDX5 HNRNPF RUVBL2 SPR HMGB3 HDGF SHMT2 SNRPB UBE2M ADGRE5 RPL14 NDUFA9 SLC38A2 HNRNPH3 OXSR1 MYG1 PSMA3 CYC1 RPS15 RPL17 HACD3 EEF2 ILF2 EIF6 MATR3 TIMM9 GAR1 ARL1 ARF3 SUMO2 RPS20 NPM3 SLC25A3 SLC27A2 HDLBP ATP5MK QARS1 PPP2R1A RBM39 YWHAQ SERPINF2 ADH5 KYNU HNRNPC RAB1B BASP1 BANF1 ETV1 NHERF1 CBR1 CFL2 SPTAN1 RCC1 RPLP2 EEF1A1 TUBB1 MYDGF TOMM40 RPL37 CCT3 ACTA1 MRPL12 PRDX4 ECI1 RAN RPL4 CANX HADHB NAMPT SNRPD3 HSPD1 CFB CD96 RPS4X GANAB ANXA3 KHDRBS1 CAND1 SNX6 HSPA9 UFM1 EIF5A HUWE1 GSN TUBA4A RPS17 GLRX3 MTCH2 S100A6 H2AC21 MDH1 EEF1E1 DDX19A PARK7 DNAJA1 RPL6 MPHOSPH10 TPT1 CD44 RAD23B TOP1 COPA STRAP NT5DC1 PSMA4 RPL19 TXNDC5 VCL IARS1 RPS25 SLC7A5 PACSIN3 FKBP1A PDHB ANXA2 COX5B HMGB1 BAG2 PRMT5 EWSR1 DDX39B DNAJB11 YWHAE HSPH1 PSMC3 RPN2 PSMD3 NONO CISD1 CALM1 CBX5 FSCN1 DHX9 PON2 ERO1A THOP1 MAPK1 MTPN KPNA7 PABPC1 BET1 ITGB1 UBA1 RPLP1 RAE1 RPS6 S100A4 EIF5B CAD ATP5F1B ERH NDUFS2 BSG RAB2A ATP5F1C RPL24 FEN1 TAGLN2 PDIA4 RPL22 PSMD7 HSPA5 SRSF3 EEF1A2 IDH3A COX4I1 TMSB10 ATP1A1 XRCC5 HAT1 TRA2B CSRP1 RPS6KA3 ARPC1B NUDT21 SERBP1 GNB1 RPL13A SDHC ACTR2 PDCD6 RPS8 TBCD H1-10 ARHGDIA ATIC RNPS1 EIF4A3 SRSF10 TECR SERPINB1 TARDBP NAP1L4 EIF3CL LONP1 SPTBN1 GLUD1 H4C16 ATAD1 H2BC11 SUPT16H CAPRIN1 MT2A SRSF2 SAR1A NIT2 PSMD6 A2M RPS10 PSMD4 RSL1D1 TWF1 F2 FUS NDUFS1 NANS MRPL1 FERMT2 PLOD1 TXN MGST1 KRT18 TUBB IMMT RPL13 TFAM DSTN MIF PSMC6 ANXA1 ACAD9 PA2G4 SFN CLTC HNRNPR CCT4 RPL32 SMC4 LGALS1 SAE1 RPL7A UQCRC1 UPF1 TRAP1 DDX3X SERPINH1 RBM4B TPM2 HNRNPA1 ALDH7A1 RPL28 FAU AARS1 POTEI PSMC4 ANXA11 PRDX1 NAT10 VPS26A SLC25A5 HNRNPD RPL35 AIMP2 SNRNP200 ANXA6 SSR3 DDX17 FXR1 ATG3 PCNA ACTN4 NUDC NOP58 PRX PSMB7 RPL15 FLOT2 ALDH9A1 EIF1 RAB1A RPS7 KRT7 PDIA6 LUC7L2 COPE WDR1 RPL31 COLGALT1 S100A11 CELF1 UCHL5 MAPRE1 EIF3M SLIRP HNRNPA0 EIF3D PSAT1 SOD2 PGM1 TXNDC12 HP1BP3 RANBP1 ATP5PO SNRPA EIF2S1 SDHA EIF4E EIF1AY NSUN2 SRSF4 ANP32A ALB PMPCB APEX1 RAB11A PSAP HSD17B10 CTPS1 RAB14 CCT8 REEP5 PSMC2 CBX3 PLIN3 KBTBD3 CHORDC1 LRRC59 GLO1 ECH1 FTSJ3 CCDC124 H1-4 EZR EPRS1 MARS1 MCM7 PHB2 RPL29 MAP2K1 RBM14 PTP4A2 AIFM1 RPS26 ATP5PB RBBP4 PSMD14 HNRNPK HNRNPDL ASNS VPS35 GOT1 RALY SERPINC1 UQCRH USP14 HNRNPU SLC25A13 PTBP1 ALYREF PARP1 GMPS CKB H3-3B H3C12 DDX5 RPL21 HACL2 SF3B2 PTMA RPS18 ACLY H2AZ1 ATP2A2 DNPH1 TMED2 PRPF8 NAXE VAPA SLC2A1 DBI EIF4A1 PSMD1 TXNDC17 AHCY STOML2 PSMA6 DEK ENO2 TTLL12 HSD17B4 TFG MSN ATP5PD NCBP1 RPS27A SRM RPS15A TCP1 SNRPC SERPINA7 GET3 PSMA5 IQGAP1 LARS1 UQCRC2 LTA4H EIF2S3 VDAC1 AHSA1 PTGES3 ETFA FASN GNG12 WDR77 PFAS ATP5MF PSMD13 RPS29 AKR1C3 NUDT5 CNN2 LARP1 BUB3 RPL36A P4HB HNRNPH1 COX6B1 SRP14 STMN1 SRI HSP90B1 GTPBP4 CNBP SLC25A6 FKBP3 ANP32B HBD SERPINB6 PGRMC2 HBA2 HSPA4 RAC1 PGK1 SEC61B HMGA1 DDX46 BTF3 GNAI2 TUBAL3 COX5A CTTN CD59 PSMB3 RRM1 MAP4 PCBP2 PFDN4 YWHAB TPM3 HINT2 C1QBP CDC37 LSM2 TMED7 TOMM34 C3 ALDOA NOP2 PKM RPL18 BRIX1 SERPINF1 TOMM70 XRCC6 HSPB1 ITPR2 ACAT1 TUBA1C ERP29 GDI2 HADHA SSR4 HIBADH KHSRP SSB YWHAG PSMB5 SRSF7 TMPO CCT5 SMC1A CPS1 VAT1 SRPK1 PDIA3 FLNB DYNLL1 ITIH4 MYL12B MCM4 EIF4B AHCYL1 LUM H2BC12 H3-7 SYNCRIP PGD LMNB1 SNRPD2 TNPO1 TMED10 AP2B1 CCT2 UBE2I HLA-B PSMB2 ALDH18A1 SNRNP70 SLC25A24 ANXA7 TOR1AIP1 CAPNS1 FBL PICALM ETF1 ATL3 MCM5 ATP5F1D CDC42 ABCF1 CAT VCP MAPK1IP1L SEC22B ARPC2 ELOC ACTR1A SMS HYOU1 ARF4 CALU UBE2K PSMD5 TKT NUCLEOLIN AK1 SERPIND1 APRT TGIF1 TFRC CAPG BLVRB THBS4 SNRPD1 SRP19 LDHA ATP5F1A EIF3A KRT10 APOA1 THBS1 PTTG1IP PRDX2 MCM2 HLA-C NUP93 RPL23 PODXL MTAP EIF3L CALR WARS1 PRKCSH UBTF G6PD DDX39A ECHS1 RHOC TMED9 ATP5MG CYB5B HSP90AB1 FLNA GNL3 SNRPF UQCRB RPS2 EIF4H PPA1 SF1 VTN PCBP1 EIF4A2 BTF3L4 YBX1 DARS2 GRWD1 PNP MRRF SARNP MYL6 RBMX CPSF6 RPS21 GSTO1 MACROH2A1 EIF3B TMSB4X SURF4 CLIC4 TALDO1 H1-5 FOLR1 RAB7A TRIM28 KRT8 SSR1 RPS16 ACTB SF3B4 PLS3 CRK RPS3A ADAR PLP2 YWHAZ PRDX3 RPL10A S100A13 ANXA4 STIP1 RAP1B TMEM43 ASPH RPL7 AKR1B1 CUTA KPNB1 LGALS3 RPS23 TUBB4B GPI CAPZA1 RTN4 POSTN SSBP1 PLEC PLXND1 SF3B6 SUB1 PSMA1 ASS1 ACOT7 WWC2 RPL3 HNRNPA3 HNRNPM TARS1 RPL26 HNRNPA2B1 PSMC5 GCSH CCT6A KARS1 SRRT COXFA4 PSMD2 HEXIM1 HNRNPUL2 NOP10 FAHD1 HNRNPL SNU13 JAGN1 H1-2 RPL23A ACTR3 KTN1 RCN1 H3C13 ITIH2 SEC24C FKBP4 RPL36 KRT19 LSM8 RARS1 ANP32E COASY ACO2 RANGAP1 RPS9 MCM3 SCP2 ATP6V0A1 BOLA2B NDUFA10 CSE1L SRSF5 NMT2 RFC4 EFTUD2 CCDC47 FDPS FUBP1 NEDD8 PGLS TPD52L2 IMPDH2 ITIH1 YWHAH ACAA2 DHX15 CTSD CD55 HNRNPH2 RPS13 RPS12 CHCHD3 RBM8A ELAVL1 IDH3G RTRAF RPL30 VDAC2 GCN1 MAT2A AP2A1 ESYT1 ERMP1 CARHSP1 PFKP UGP2 OXCT1 NDUFB10 PFDN6 S100A16 CYRIB ETFB U2AF1 CPNE3 RPS27L GNPNAT1 SF3B3 G3BP1 RDX EEF1D HADH HSPA1A RPS24 PSMB1 NPM1 PRPS1 PHB1 NARS1 VDAC3 FKBP5 UBE2V1 SRP9 PSME3 RPS5 GARS1 NME2 DARS1 CARS1 RPS3 PDHA1 UCHL3 GAPDH TCOF1 SEPTIN2 API5 EIF3I SLC3A2 RPSA PDCD6IP FARSB NAP1L1 HNRNPAB PRPF19 HSPE1 RPL12 PFKL SFXN3 PAICS SEC23A SH3BGRL3 ANXA5 NOP56 PNPT1 SERPINB5 YARS1 NACA2 CCT6B H2AC17 MCM6 CSTB CLIC1 CFL1 RPS27

Column: mmc2.xlsx-Table_S4-Unnamed_12
Genes (867): SLC25A3 EEF1E1 PTMA TUBA1C TRA2B BASP1 CAT CPNE3 CACTIN FERMT2 XPO1 HSD17B10 SEC61B RPL5 COX5A UQCRC1 NNT TUBA4A ATP5MK TMEM43 CCT4 NSUN2 RPL38 SDHA RPS15A DAZAP1 ATP5PD LUM GDI2 LARP1 RPS26 ATP1B3 MTAP ATP5F1B SRSF7 S100A6 GAPDH PICALM TUFM FLOT2 HMGB2 PTGES3 CS ASNS RPL36A YBX1 IARS1 AARS1 NPM3 NT5DC1 HNRNPU HSD17B4 SERPINF1 HNRNPF NAP1L1 ARF3 CYRIB ALYREF CAP1 RPS5 KRT7 EIF2S3 GANAB CD59 UBE2V1 ATP5F1A PPP1CC HNRNPAB CAND1 SRSF10 SUB1 PSMB5 XRCC6 UQCRB AKR1C3 GCSH BTF3L4 LMNA GPRC5A PSMC3 TPI1 CDC37 RPS3A GNAI2 CTPS1 KPNA7 SLC25A24 TMED2 DEK ATIC SNRNP200 NAP1L4 GSPT1 A2M RUVBL2 RPS19 HEXIM1 RPS10 PDAP1 NECTIN1 GLO1 PSMD1 CUTA TPM2 ACTN4 IDH3G HNRNPDL ESYT1 GAR1 SET RPN1 RPL8 PLP2 GPI SERPIND1 ITIH2 PLIN3 STIP1 HSP90AB1 TMSB4X NDUFA10 ATP5F1C YY2 SSR4 EDF1 SLC25A5 HSP90AA1 RPL18A TRIM28 C1QBP PSME2 DDX3X SOD2 DHX15 DNAJB11 RECQL FKBP4 TOMM40 TPM4 RBMX PSMB4 LUC7L2 PCBP2 HLA-C COX6B1 PCNA SSR3 AKR1B1 HNRNPC PARK7 RBM8A CRK AHSA1 SPTAN1 RPS20 PSMD3 ALDH18A1 IPO7 RPS18 H3C13 SRRT ATL3 RPLP2 EIF3B RPS12 UBE2D3 H2BC12 SLC1A5 TOP1 WDR77 FUBP1 GAN RPL15 RPL13 VDAC2 CPS1 RPL14 H2AZ1 PSMB3 RPL6 RBBP4 ANXA1 ILF3 PRKDC S100A4 UCHL3 SERPINB5 PDIA4 AK1 EIF5 ATP5PO TPT1 AP2B1 ANXA2 MTCH2 RPL32 DDB1 HNRNPL HNRNPM MT-CO2 CAPG RPS17 PSMD6 RBM39 DAD1 PSMD11 PARP1 SORD PDHA1 CAPZA1 RPL27 UBE2I ATAD1 PPIB PSMD2 OLA1 DDX21 PGAM5 PGM1 EIF4A2 ACTA1 DARS2 H1-4 MYL6 SERPINA7 KPNB1 TKT FSCN1 UGP2 PACSIN3 DDX19A GNPNAT1 RARS1 NACA2 PSMA3 VAPA NOP58 YARS1 PHB2 NUCLEOLIN MGST1 EIF4G1 SRM GSTO1 PSMB7 HYOU1 FOLR1 ETFA S100A10 MACROH2A1 ATP2A2 HACD3 CNPY2 BRIX1 HINT2 H1-10 SF3B6 HBA2 BANF1 EIF1AY SF3B3 MDH2 DDX46 RAB1A RPL24 ACAD9 PSMD7 SLIRP ATP5MG ACAA2 DDT RPS6 KBTBD3 MSN APMAP TPD52L2 RNPS1 PSMC5 PGRMC2 MIF NOP10 TUBB GMPS RALYL SNRPA1 AHCYL1 ALDH7A1 SMS TMED9 RPL19 ADH5 TOR1AIP1 NHERF1 PSMA2 PFKM SNRPD3 VPS35 HSPA5 CALM1 HNRNPA2B1 EEF2 ACLY COX4I1 PEBP1 ANP32B SERPINF2 RTN4 RAC1 NME1 PRDX1 RPS25 PSME3 PRPF19 CHORDC1 SERPINH1 BZW1 HSPA1A RPL30 MARS1 EIF4E CISD1 FLNA GLUD1 HUWE1 F2 HIBADH PAICS HNRNPK SMC1A SARNP ANXA7 PHGDH MPHOSPH10 WDR1 HNRNPA3 COPA RPS3 CCT2 ITIH3 HP1BP3 HSPA9 KPNA5 TXNDC17 VDAC1 CPSF7 ACO2 PFDN6 LDHA LTA4H PNP RTCB MDH1 ITIH1 ATP5MF PSMB1 CCT7 SUMO2 RPL18 UPF1 ANP32A SRSF5 DDX5 NDUFS1 PDIA3 TXNRD1 GNB1 SRSF4 BAG2 PDIA6 PSMD14 RSL1D1 TOMM34 RUVBL1 RPS7 GSN HLA-B S100A13 RPL22 SFPQ HSPA4 VTN HNRNPR H2AC21 CCT3 PRPF8 HAUS4 KRT18 SF3B4 TLN1 FKBP1A EIF1 RPS28 VIM RPL31 FUBP3 PTTG1IP CAD CCT5 MYH9 UBE2N FTSJ3 PGLS EEF1G ARPC2 CSE1L COPS3 CDC42 RACK1 BUB3 ALDH9A1 ATP5F1D BLVRB CCT6A PON2 SLC27A2 SERPINB1 MCM7 PLS3 RPL36 SURF4 APRT PSME1 SLC16A1 SLC3A2 RPS27A CFL2 SERBP1 YWHAE RAP1B PRDX4 NEDD8 NUDC RPL34 TMSB10 PSMC1 MCM3 LSM8 TALDO1 FKBP5 RPL11 KRT8 SNRPF SPR H4C16 SUPT16H SRSF2 KRT10 MYL12B LGALS3 RPN2 LRPPRC IPO5 FKBP3 SSR1 G6PD NDUFS2 HNRNPH2 CD55 HMGB1 RPS21 DNPH1 ECI1 HNRNPH1 YWHAQ NUDCD2 PPA1 EIF4H SARS1 MCM6 TFAM ANXA4 FEN1 SNRPD1 AK2 EIF3D HPRT1 PSAT1 RCC2 TRIM4 CTSD DSTN PFN1 RPLP0 EIF3M HSP90B1 PSMB6 TIMM9 SRP14 RAB7A SRSF3 REEP5 COPE DDX39B H1-2 RPL10 ARHGDIA APEX1 TARS1 MTHFD1 GOT1 SSRP1 NANS FXR1 PRDX3 RTRAF TUBB4B PSMA6 NDUFAB1 LONP1 YWHAB PTMS DHX9 EIF3L NNMT HDGF S100A11 ATP1A1 IDH3A PSMC4 RPL35 RBM14 NOP56 HNRNPA0 GARS1 TCP1 PGAM1 FAHD1 HSPD1 FARSB TMED7 RPS13 LGALS1 PA2G4 P4HB PSMA1 PSMB2 EBNA1BP2 SDHC LRRC59 SHMT2 EIF4A3 SNRPD2 PMPCB SOD1 ASS1 GART PTPRC VCP TECR RPS8 RAB11A API5 AHNAK APOA1 EIF5B CFL1 LMNB1 VDAC3 AP2A1 PSMD4 EIF2S2 ACAT1 TAF15 LARS1 PSMA7 BOLA2B SEC61A1 RAB5C SRSF1 PGD MAP4 SLC25A13 ANXA3 PDHB IQGAP1 RPL26 TFRC RPL21 CFB PLEC ARL1 NASP NONO TMPO EBP H3-3B RPS27 MAPRE1 NMT2 IFITM1 RAB14 EIF2S1 ERP29 SEC23A AHCY MTPN HMGB3 RPL13A BSG RPS2 SFN CRIP1 SAR1A CANX UGGT1 ANXA5 CSTB ACOT7 RPS11 EIF5A RPL7A MCAM MCM4 NME2 TAGLN2 ADAR GRWD1 DDX39A SNRPE UBTF PRKCSH GLRX3 CCDC47 UBA1 SERPINC1 SNU13 RPL17 CD44 GNL3 SEC13 FBL DNAJA1 ACTN1 EIF6 CALU PRDX6 SRP19 ABCF1 FASN CPSF6 HSPH1 HADHA CBX3 RPLP1 RPL37A S100A16 WARS1 ENO1 PSAP PPP2R1A TOMM70 RPS23 SLC25A6 EEF1A1 RPL29 ANP32E CBX5 KARS1 RPL3 TFG ILF2 TPM3 HADHB PFAS TXNDC5 CALR RRM1 MYG1 ACTR3 PHB1 MATR3 NIT2 RDX G3BP1 DARS1 PKM SYNCRIP NARS1 SLC7A5 RPL23 RPS14 HSPA8 SLC2A1 STMN1 H1-5 ACADVL IDH1 RPS16 LMAN1 DYNC1H1 RPS29 RCN1 PI4K2A DYNLL1 ETFB PDCD6IP H2BC11 CYB5B MAPK1IP1L TXNDC12 NCBP1 KYNU RCC1 CTTN UQCRH PSMA5 DDX1 PGK1 CSRP1 RPS4X RAB1B HNRNPD MCM2 NACA TOP2A VCL ALDOA HMGA1 RPS15 QARS1 TWF1 EPRS1 LASP1 ACTB RPL10A GNG12 SNRPA PFKP ENO2 EIF3A EIF3CL PTBP1 SNRPB ECH1 EEF1D SEC22B AHSG RHOC EIF3I XRCC5 MAT2A NAXE EIF4A1 ECHS1 RPSA COXFA4 RPL23A PPIA NDUFA9 CLIC4 CACYBP RPL4 ELAVL1 CAPNS1 TPD52 SLC38A2 PRMT1 PSMD5 CLTC ASPH TARDBP DNAJA3 FH KRT17 PSMA4 U2AF1 COX5B CPNE1 POSTN EEF1B2 MCM5 PDCD6 PSMC2 SF1 CLIC1 TRAP1 SCP2 NPM1 NDUFB10 SSB FLNB C3 CELF1 RAN CKB RPS24 SNRPC HSPB1 GDA ELOC EFTUD2 KHSRP CNBP TMED10 PSMD13 PTP4A2 MT2A KTN1 AKR1A1 RBM4B BTF3 IMPDH2 AIMP2 PSMC6 SRP9 EZR COLGALT1 LDHB KRT19 DLD GSTM3 IMMT HSPE1 YWHAG RPL35A EIF3J ERH CCT8 HNRNPH3 NUDT5 PRDX5 TNPO1 NDUFS3 CYC1 RPS9 EIF3E SERPINB6 ALDH1B1 AIFM1 ATP5PB YWHAZ RPL12 KHDRBS1 ETF1 HINT1 GCN1 RPL7 PABPC1 HNRNPA1 COPB1 SPTBN1 RPL28 CAPRIN1 TTLL12 DBI HBD TXN HNRNPUL2 SEPTIN2 PRPS2 PCBP1 RPS27L PRDX2 EEF1A2 CBR1 FUS DUT NUTF2 DDX17 THBS4 CMBL UQCRC2 ANXA6 CARS1 SSBP1 RPL27A GOT2
